Paper: PMC11080648
Gene lists read by software from the paper's tables and supplementary files (Rummagene). Names were converted to human gene symbols, whatever the organism studied; row order is not kept.

Column: Table_1.xls-table_s1-Table_S1_Performance_of_Different_Machine_Learning_Pairwise_Combinations_in_Predicting_ASD_Progression_Based_on_Feature_Genes
Genes (47): MGAM, REPS2, SIRPA, RASSF2, GAB2, PLBD1, PYGL, PREX1, IGF2R, MEGF9, FRAT1, N4BP1, RNF24, PPP1R3B, CHST11, MMP9, TECPR2, PLXNC1, ARHGAP26, RTN3, HLX, MCL1, NCF2, USP4, SLC6A6, TIMP2, MYO1F, LITAF, CFLAR, CSNK1D, BEST1, MME, PHC2, SLC2A3, IDS, DOCK5, SLC25A44, GPAT3, STEAP4, RNF130, ITM2B, NDEL1, FRAT2, UBN1, TLR1, NFIL3, ITGAX
